Gene lists read by software from the paper's tables and supplementary files (Rummagene). Names were converted to human gene symbols, whatever the organism studied; row order is not kept.

Genes (10): RPL13A, RPL23A, RPL3, RPL4, RPL8, RPS14, RPS16, RPS20, RPS9, RPSA
Column: Table_1.XLSX-Sheet1-Unnamed_1
Caption: the analysis: L2, L3, L4, L13, L23, S2, S4, S9, S10, and S11 (see **Supplementary Table S1**)  Click here for additional data file

Paper: PMC6549141
